Paper: PMC4580625 (part 10 of 22)
Source: Rummagene, which extracts columns of genes from supplementary tables. Genes are given as human symbols even where the study used another organism, and not in the table's order.

Column: pone.0138726.s006.xlsx-Immune_molecular_modules-GYPC_mod
Genes (99): PF4 NT5M GFUS TREML1 TUBB1 GNG11 FBXO7 PTCRA METTL13 BAG1 TMEM40 SELENBP1 AQP10 SH3BGRL2 ELOVL7 CMTM5 MPIG6B OLFM2 MFAP3L STRADB SMIM24 NPRL3 FAXDC2 HBQ1 BEND2 GLRX5 SHARPIN PGRMC1 TPGS2 DPM2 MIMS2 TAL1 SPARC RUNDC3A GATA1 UBA52 PDZK1IP1 CA1 UBB VWCE ASCC2 TMCC2 ALAS2 AHSP FKBP8 LTBP1 PLEK2 ACRBP UBXN6 GP9 HBM SPOCD1 SMIM5 TESC TNS1 PBX1 CLDN5 PEAR1 POLL AKAP19 GYPC ZSWIM3 SLC38A5 HAGH KLF1 GIMAP7 ANK1 H3C10 CTTN GFI1B MLYCD DMTN XK NRGN HEMGN MYLK TMOD1 ABLIM3 GUK1 ITGB5 CTDSPL MYL4 SLC6A8 IFIT1B PRKAR2B IGIP GMPR CAVIN2 MAP3K7CL BCL2L1 GNAZ MFSD2B ENKUR UBL4A OSBP2 DCAF12 TSPAN5 TSPAN9 SLC25A39

Column: pone.0138726.s006.xlsx-Immune_molecular_modules-ICAM1_mod
Genes (98): COQ10B GLUL EHBP1L1 ITPRID2 CHMP4B BCL2A1 PTPRE DNAJB12 SRA1 RELB ETS2 CWC25 CCNK ATXN7L3 GNA13 GNB1 MAPKAPK2 RRP12 DAZAP2 ARF4 CLEC7A YTHDF3 PRELID1 PGK1 VDR GNAI3 MARCKS LACTB C17orf107 MIDN CYTIP ICAM1 CHMP2B GNAI2 SLC15A3 ATP6V0B HIF1A TRIOBP MNT PLEK SRF MAP1LC3B CNBP UBC ERP44 FTH1 ASAH1 PLAUR CXCL16 TNFRSF1B IVNS1ABP THEMIS2 CCDC9 ZNF787 ZSWIM6 TRIB1 RAB5C TMEM127 FCAR RIT1 COTL1 RHOA GNG5 TUBA1A TNNI2 C5AR1 JDP2 CTSS SRGN RILPL2 RNASEK PRMT2IP TUBB4B ETF1 AMPD2 NFIL3 UBE2D3 TRIM8 SF3B4 BCL3 GINM1 STK17B SH3GL1 BNIP2 ARF1 ARF3 TPM3 KCNK7 TPD52L2 CARD19 RAB1A BCL10 SPATA2L RELT VAMP3 PIM3 STX11 MCL1

Column: pone.0138726.s006.xlsx-Immune_molecular_modules-ICAM2_mod
Genes (99): COQ5 ARL2 SAC3D1 CIAPIN1 MRPL35 RNF187 ARMC6 NSDHL SLC25A10 IL27RA SRPRB UBL4A RANGAP1 MRPL17 MRPS34 ELAVL1 MRPS12 MRPL58 LAGE3 PDZD11 MRPL24 FARSA AARS1 ECH1 EIF2B3 LFNG MRPL36 EIF2S1 COA3 RNASEH2A NDUFA8 GIMAP1 PIGU RUVBL2 MRPL15 MESD METTL13 RCC1L PYM1 MRPS7 HMBS EEFSEC TCEAL8 TMX2 PSMA5 EXOSC1 FTSJ3 DCTPP1 PA2G4 CDK4 ALG1 PRDX4 RITA1 CCT4 ZNF526 MTLN PHB1 XRCC6 SNRNP40 MRPL14 EXOSC5 UQCC2 TSPAN31 APEH COPS4 NDUFAF3 MRPS28 CCDC127 MRPS23 PMVK SAE1 MRPL34 PRPF19 RBX1 BANF1 CCT7 ISOC2 LCMT1 NUTF2 BABAM1 PNPO IMMT STIP1 CCT3 DYNLL1 TEX264 ICAM2 MON1A PPIL1 WDR18 LPXN AIFM1 SNU13 SNUPN MRPS18B DOLPP1 MRPS14 MLEC L3MBTL2

Column: pone.0138726.s006.xlsx-Immune_molecular_modules-ICAM3_mod
Genes (100): F11R OAZ2 LPAR2 GABARAPL2 NSFL1C PDLIM7 FGD3 YPEL3 ABTB1 NFYC TALDO1 PACSIN2 SCYL1 ZNF746 LRP10 LSP1 MLF2 C3orf62 UIMC1 LILRA2 ARHGDIB LRRC25 TSEN34 THOC5 ICAM3 ARHGAP9 STK40 GNB2 TSC22D4 PIP4P2 CANT1 CMTM2 ZMAT2 RASGRP4 GLT1D1 OSBPL2 CDC123 PBX2 MSRB1 ANXA11 TPRG1L CNN2 COP1 DGAT2 ZDHHC18 MOB3A PPP1R18 UBE2R2 MAEA PRR14 ATG16L2 NCF4 DEDD2 CPQ TNFRSF1A SLC45A4 VMP1 CPPED1 DNTTIP1 MBOAT7 XPO6 CCNJL HCLS1 ATOSB FRAT2 JAML RGL2 MAPK3 ARAP3 ITM2B WBP2 YIPF3 PANX2 MED25 MYO1F ANP32A ST6GALNAC2 R3HDM4 XKR8 MXD3 NDEL1 TAGLN2 SLC19A1 REPS2 CHMP2A IP6K1 MAP2K4 RTF2 FRAT1 TAF12 DAPK2 DHX34 GPSM3 RGS14 WAS TBL1X PHC2 RAB2A LITAF VASP

Column: pone.0138726.s006.xlsx-Immune_molecular_modules-ICAM4_mod
Genes (100): GET3 YIF1B PSAP RTL8C SMCO4 SEC11A CTSB TTYH3 CLEC10A CORO1B SLC38A12 AIFM3 PLCB3 RIN1 ERMAP HDGF HCCS CD300C NEURL1 CREG1 STAC3 ALDH2 MFSD1 YWHAE PLAGL2 LRP3 WARS1 UPK3A FCN1 GRN LOXL3 CDKN1C CARD9 ANXA2 KDELR2 FXYD6 MRAS PLA2G4A ALDH3B1 S100Z RRAS ABHD8 HEXB MAN2B1 UQCRC1 TNFSF13 MS4A6A SRD5A3 ASGR1 ARHGEF10L ICAM4 CLTA ZNF385A SLC43A3 ANXA5 CCT5 GLB1 PLXNB2 HEBP1 CD1D SLC7A7 P2RY2 TPI1 KCNK6 PLEKHB2 GGTA1 CD101 TM9SF4 HAAO GAS2L1 STARD8 AP2S1 CAMK1 RAB34 NKIRAS2 EIF4E2 POLR2E CD68 DUSP3 IFI30 FBP1 KDELR1 GPX1 PDXK CD86 NAGA MYCL NPC2 LRMDA CSF1R PRDX3 AP1S2 CTSZ LILRB4 SPRED1 CPVL GPBAR1 MGST2 PTGIR SRC

Column: pone.0138726.s006.xlsx-Immune_molecular_modules-ICOS_mod
Genes (92): LRATD2 CD6 ITK CFAP36 DPP4 TLE2 LEF1 FAM241B ITGA6 GRPEL2 HLF DUSP4 DGKA CDC50B NOS3 PBX4 WNT7A BAG3 MLLT3 LINS1 UBASH3A VSIG1 HABP4 ISM1 FBLN7 ACSL6 SARDH CEP170B TRAT1 LRIG1 TBC1D4 THEM4 IL7R INPP4B TESPA1 PLCL1 GOLGA7B CD28 ACE CDR2 WWP1 TTC39C FBXL16 ANK3 MDFIC TSHZ2 AQP3 RHPN1 CTLA4 CCDC85C ADTRP FBXL8 BCL11B DOCK9 SLC22A17 IL11RA TRABD2A CD5 ENO2 ALS2CL HPCAL4 RNF157 CAMK4 ICOS ST8SIA1 ADAMTSL5 MAL TSPAN18 TRIM46 LMTK3 HAPLN3 AP3M2 TCEA3 MFHAS1 TMEM116 FOXP3 AXIN2 CACNA1I TCF7 CCR4 PPP1R3F FLT3LG RCAN3 ATP8B2 FAAH2 CDC14A TNFRSF25 TJP3 RETREG1 GPA33 EPHX2 GCNT4

Column: pone.0138726.s006.xlsx-Immune_molecular_modules-ICOSLG_mod
Genes (96): MOB3B ICOSLG FFAR1 NEIL1 BIRC3 RAPGEF5 FCRL1 KLHL14 ITPR1 CLEC17A MYO1C LAMC1 RABEP1 MACROD2 PNPLA7 HLA-DOA COL19A1 CXCR5 CDCA7L MYBPC2 SWAP70 DERL3 TNFRSF13C RASGRP3 PLEKHG1 SIPA1L3 SNX22 HDAC9 SLC15A2 PMEPA1 BLNK PAX5 BCL7A NEK8 CD72 TSPAN13 CR2 CD22 FADS3 SLC9A7 VAV2 QSOX2 SCN4A MYO1B DPF3 RFX5 DIRAS1 DENND5B ZDHHC23 DTX4 ABCB4 PTPRK ENAH SLC2A5 SNX29 AHNAK2 STRBP NIBAN3 KHDRBS2 ARHGAP39 AGPAT5 CD19 GGA2 FAM111B FCHSD2 KMO LIX1 BANK1 HIP1R DMXL1 RAB30 FCRL2 USP6NL PAWR MATN1 SMC6 EBF1 TAPT1 FCER2 EIF2AK3 TCF4 HLA-DMB KCNH8 PCDH9 AFF3 FARP2 MEF2C BCL11A MTCL1 PIK3C2B RALGPS2 SCN3A CIITA CORO2B TRAK1 CD40

Column: pone.0138726.s006.xlsx-Immune_molecular_modules-IFITM1_mod
Genes (97): GTF2B RIPK1 NMI TNFSF13B ACOT9 IFI16 H4C8 IL1RN CCDC146 TRAFD1 IFIH1 IFI6 NTNG2 TRIM21 CMPK2 HERC5 IRF7 MAD2L1BP CHMP5 GBP1 KPNB1 TNFAIP6 SRBD1 TDRD7 CD274 CEACAM1 BATF2 RAB8A PSME1 SERPING1 KPTN IRF2 ZNFX1 CCDC97 USP25 TRIM5 SHISA5 PLSCR1 CIRSR PML ETV7 NAPA TREX1 MX2 RNF13 SAMD9 CASP5 BLZF1 PHF11 ZBP1 PRKD2 APOL1 RIGI UBE2L6 NT5C3A PARP9 ZCCHC2 ISG20 DRAP1 GTPBP2 ZNF684 PANK2 SP110 MX1 IFITM1 IFI35 RBCK1 ZNF200 TRIM6 TAP1 NUB1 OASL IFIT5 IFIT3 IFT56 FFAR2 GBP2 TMEM123 RSPH9 DOCK4 SHFL RSAD2 IFIT1 DDX60L HLA-B LYSMD2 CARD16 CLEC2B SELL NBN TASL IFITM3 HSH2D IFIT2 ISG15 TOR1B TNFSF10

Column: pone.0138726.s006.xlsx-Immune_molecular_modules-IFNGR1_mod
Genes (100): PHC2 HCLS1 LYN UBE2R2 RBM47 RGS19 CAP1 DNTTIP1 PPP3R1 RALB LCP1 RAB31 CRK ARRB2 ANP32A CACUL1 RYBP NDEL1 BID RNF149 SLCO3A1 SDCBP VDR TSG101 RAB11A LAMTOR3 SRGN HSD17B11 RASGRP4 RAB7A TOX4 TMEM167B FPR1 TMEM127 RIT1 THEMIS2 RAB5C DEDD DAZAP2 CYRIB TPD52L2 OSTF1 COP1 VASP DEDD2 NCF2 CD53 TLR2 GNAI3 ARPC2 RAB35 RTN3 PCBP1 ATOSB GLT1D1 LITAF PRR13 STK38L CDKN2D TXNRD1 GNAI2 CAPZA2 RAB2A JDP2 LRRC25 SDF2 JPT1 GNB2 CDC42 MAP2K3 PITPNA KPNA4 ARFGAP3 TFE3 CMTM6 CPQ HNRNPH2 FCGR2A RTF2 RARA NAMPT CNEP1R1 SPI1 UBE2M LILRA2 IFNGR1 PPP4C CHMP2A HCK ATP6V0B BCL3 SLC43A2 TAF12 STAU1 UBAP1 C5AR1 CLIC1 RAB21 SUPT4H1 VSIR

Column: pone.0138726.s006.xlsx-Immune_molecular_modules-IGF1R_mod
Genes (100): TBL1X PREX1 LRCH4 ACOX1 TPR RAPGEFL1 ERGIC1 ARAP3 IGF2R LRP10 DHX34 FBXL20 MARK2 MBD6 ACTN1 INKA2 DENND3 MAP2K4 CSF2RB CAMK2G STK10 MAEA RAB5B TMEM43 MBP ZNF746 IDS ADGRE3 SSH2 ABTB1 CANT1 ZDHHC18 ABHD2 AHCTF1 DAPK2 GMIP REPS2 SLC25A44 PACSIN2 AREL1 CNOT3 NCOA1 NUP98 STXBP5 TECPR2 RALGAPA2 CDC42SE1 BOD1L1 CCNJL ZSWIM8 TRPM6 NIBAN1 LMTK1 PHF20L1 CASC3 UPF1 KPNA1 CREB5 LRRC4 SORL1 SEC14L1 STAT5B NOTCH1 CASS4 TNFRSF9 C5AR2 EPS15L1 THOC5 PXN MYO1F DOCK5 OSBPL2 FNIP1 MSL1 KDM4B XPO6 PTPRJ ZNF646 TLR6 ITGAX SLC45A4 SLC6A6 FGD3 KIAA0232 IGF1R PUM2 STK40 MAST3 PLXNC1 MAML1 KDM5B TNFRSF10C PTPRC USP9X SUPT20H CCDC125 VPS8 SVIL HDAC7 PIK3CD

Column: pone.0138726.s006.xlsx-Immune_molecular_modules-IGF2R_mod
Genes (99): PLEKHM1 CASC3 SLC6A6 UBR2 MBD6 TLR6 C5AR2 WDR26 NEDD9 CSF2RB CAMK2G SSH2 SEC14L1 TECPR2 INKA2 NUP98 MYO1F APC MSL1 PLEKHG3 STX3 MAP2K4 DOCK5 FOXO4 ZFYVE16 MAML1 ARAP3 DENND3 CASS4 RB1CC1 MAST3 PHF20L1 TNFRSF10C AGO4 ZDHHC18 ACOX1 MME ACTN1 ZBTB34 WWP2 SVIL IGF2R ABHD4 ZSWIM8 NPEPPS KIAA0232 UBN1 NHSL2 ZNF746 LRP10 SRPK2 PBX2 NDE1 FRY BOD1L1 ARHGAP25 RSBN1L CFLAR OSBPL2 CDK19 NOTCH1 EPS15L1 RAB11FIP1 MTMR3 EXTL3 PIK3CD CREBBP STAT3 HAL RAF1 WIPF2 MEGF9 USP32 DHX34 CCDC125 UPF1 DAPK2 USP4 GMIP ZNF646 PREX1 ADGRE3 PPP4R1 TMEM43 SPAG9 LRRC4 BAZ2B CELF2 NCOA1 AHCTF1 IDS TRPM6 SORL1 SLC45A4 STAG2 MARK2 STK40 TUT7 REPS2

Column: pone.0138726.s006.xlsx-Immune_molecular_modules-IGSF8_mod
Genes (97): POLR2H AKR1B1 MRPL9 NUDCD3 DPH2 ZNF32 SUMF2 ALDH18A1 BIN1 SF3B3 SLC25A38 FBXW4 MUTYH PRPS1 ST3GAL3 SEPHS1 TMEM106C CDC23 URI1 TMEM161A RSAD1 WDR54 INTS13 GCDH RDH14 COPS7B TUT1 TM7SF2 POLRMT THOP1 FBXO31 NUP188 C10orf88 SSRP1 EARS2 GPX7 CCDC92 DHX30 TMEM42 B4GALT3 IFRD2 AK3 MAGED1 PDCD7 NUCKS1 JMJD4 NR2C2AP MMS19 XYLT2 AARSD1 POMGNT1 TYSND1 KRI1 SLC37A4 YARS2 UQCC1 REXO4 PCID2 RRP1B OSGEPL1 TLE5 TARBP2 PELP1 TDRD3 NOP14 TDP1 PJA1 EHMT2 DDX56 POLR1E URGCP COQ4 PUM3 ATIC IGSF8 DNAJA3 BMS1 FASTK RPUSD2 MEN1 INTS14 TOMM70 DCP1B MECR ZNF500 FASTKD4 MRPL38 ZNF517 PPIH TRUB2 ANKS3 SPOUT1 SLC25A26 ZMYND19 SMYD2 TRIM32 DCAKD

Column: pone.0138726.s006.xlsx-Immune_molecular_modules-IL10RA_mod
Genes (99): EIF3A ANO6 CAPN2 CS VPS35L PIEZO1 TMTC2 ARHGAP31 CRYBG3 SLC4A2 EXT2 DNAAF9 SLC66A3 PTBP1 ULK2 ATP1B3 EIF2AK4 CHN2 SCP2 SEC31A MAN2C1 SFXN3 ARHGAP21 ATRN TTYH2 CES2 RNH1 CCNJ SLC35B2 PRNP CACNA2D4 SLC38A7 CPNE8 PEPD RPS6KA4 UBE3C CANX WWC2 PIK3R2 SLC9A9 GALNT6 POFUT1 PABPC4 AGPAT3 CLPB GLUD1 PLOD3 MOB1B SELENOS AHCYL2 RGS12 TMEM86A HIVEP3 SMIM13 RCN1 IL10RA KCTD17 BACE1 SELENON EIF4A1 SNX33 HEATR3 PSMB2 CSRP1 MIER2 VDAC1 DLG4 NIPSNAP2 SPNS1 CEP85 KCTD15 ENG PLBD2 EIF4G1 ALDH3A2 TRAM1 TMEM254 EMC10 RDX RPN2 DYM PEDS1 DDOST FNIP2 PLXND1 XXYLT1 AGAP3 PLCB1 P2RX7 PTPN9 CALU WASL PDIA6 M6PR E2F6 DAGLA ATP2A2 AGPS NUP93

Column: pone.0138726.s006.xlsx-Immune_molecular_modules-IL10RB_mod
Genes (100): YIPF1 HCLS1 NCF4 TLR2 LST1 MAP2K3 CD53 ARL11 CYBC1 PFKFB4 ATP6V0E1 ARRB2 CLIC1 MAP3K11 HCK TPD52L2 IL10RB MSRB1 JAML RGS19 ARL3 PLIN3 RTN3 C1GALT1C1 PSEN1 ZDHHC12 CKLF NOP10 TBC1D10B ZNF467 TMEM120A ATP6V0D1 ANXA11 PLEKHO2 ARPC4 PYCARD PSMB3 VASP PRKCD NINJ2 GNB2 TALDO1 STX10 MPP1 CHMP2A ATP6V1E1 FLOT1 IMPDH1 PRR13 JPT1 DOK1 GLIPR2 PSMD4 SEMA4A SDF2 GABARAP ARPC5 SLC16A3 IFNGR2 GNAI2 WAS SPI1 RHOG ZBED11 RPS6KA1 RAB1B CAPZB TNFRSF1A NFE2 CAP1 ACAA1 NFAM1 TYROBP S100A11 GMFG ARPC3 TMEM59 CORO1A GSN LRRC25 BRI3 OPRL1 EDEM2 S100A9 FPR1 TXN LILRA2 NDUFB3 UBTD1 ZYX TMBIM1 CAPZA2 PTTG1IP VSIR SHKBP1 SERPINA1 RAB3D TMBIM4 PPP4C GPR108

Column: pone.0138726.s006.xlsx-Immune_molecular_modules-IL12RB1_mod
Genes (97): TTC38 JAKMIP2 CRY1 ST8SIA6 STAT4 CHPF PRR5L ENPP5 PPP2R2B SLAMF7 P3H4 TOX PRKCH KLRD1 GFI1 ZFYVE28 SAMD3 C12orf75 C19orf12 ACOT7 PIP4K2A TSEN54 PRSS23 F2R FGFBP2 PTPN4 TMEM181 NFATC2 TBC1D31 GZMA EIF5A2 ARL4C CCL5 PTPN7 BFSP1 CACNA2D2 TOGARAM2 ELOVL6 PDZD4 DTX3 ADA CHST12 SLC20A1 SLA2 GZMM HENMT1 SOX13 TBX21 SLC4A4 FKBP11 PAFAH2 SSBP3 RASAL3 CD247 HEATR9 ADGRG1 ABHD17A SYT11 NPC1 FCRL6 PYHIN1 MYBL1 GZMH INPP4A IL12RB1 MATK SEMA4C RUNX3 RGS9 LLGL2 DSTN CD7 SUN2 CD226 CTSW SSX2IP TGFBR3 PLEKHF1 TTC22 STK39 SYTL2 NKG7 NCALD SH2D2A SBK1 ATP1A3 ZAP70 OTUD7B APOBEC3H RHOF GTF3C1 PRF1 C1orf21 ITGAL ITPRIPL1 TIMM29 ATP10A

Column: pone.0138726.s006.xlsx-Immune_molecular_modules-IL13RA1_mod
Genes (100): RCOR1 FMNL1 USP15 RARA RAB11FIP1 HSD17B11 CACUL1 ANP32A KIF13A REPS2 RASSF3 SEC14L1 F11R PTEN GAB2 LYN SLCO3A1 EVI2B CYRIB SNX10 CHST15 ITM2B PBX2 PDLIM2 CPPED1 USP4 DYNC1LI1 ZFAND3 SUSD6 DOCK5 SMAP2 PELI2 RAB7A RASSF2 RASGRP4 PAK2 CMTM6 NCF2 VMP1 ATOSB CHMP3 ARHGAP26 ST8SIA4 GLT1D1 MEGF9 ABHD5 ARHGAP27 IL13RA1 HNRNPH2 GRB2 RYBP LAMP2 RAB11A CYB5R4 TMEM50A RRAGD RBM47 RAB5C YIPF3 DENND5A PAK1 RBM23 OGFRL1 TFE3 OAZ2 NUMB GMPR2 TAF12 PTAFR NRDC AGO4 RNF19B CRK CPQ CTBS PIP4P2 TMEM154 PILRA RALB DAZAP2 WWP2 DENND3 PFKFB4 BEST1 RTF2 SLC43A2 C3orf62 LILRA2 LSP1 STX3 ANKRD13A STK38L SLC6A6 IGSF6 SDCBP CD46 UBE2W SNAP23 OSBPL11 PICALM

Column: pone.0138726.s006.xlsx-Immune_molecular_modules-IL15RA_mod
Genes (100): HNMT MYCL ARHGEF10L RPS6KA4 DPYSL2 CLEC4G FCN1 NUP62 DHRS4 CD300E NEURL1 TSPAN4 KCTD15 HCCS ATP1B3 PSMB2 TMEM150B MS4A7 CD300C ADAP2 KCNMB1 PNKD PLXNB2 HK1 SCARB2 ATF5 RUFY4 OAF GCH1 PLA2G7 CD33 PEPD WARS1 GPBAR1 EPB41L3 ATP5F1B IL17RC RIN1 ATP5F1C LILRB4 MTHFD2 SLC39A11 TTYH2 TTYH3 PTGIR CDKN1C PSAP MS4A6A NHSL1 COMMD9 ANXA2 RAB34 CD1D NAGA RRAS EIF4EBP1 SRC AIFM3 ZNF385A CSF1R ADA2 RNH1 STARD8 CARD9 PLAGL2 CD86 TM9SF4 SLC7A7 GSTP1 IL15RA KDELR1 P2RY2 AGPAT3 NIPSNAP3A PEA15 MYOF FXYD6 FUCA2 CACNA2D3 CES1 C2 AP1S2 BLVRA CST3 CBR1 DENND6B CAMK1 CD68 STAC3 PLD3 CPVL VTI1B CTSB ASGR1 SLC43A3 MTMR11 SLC66A3 SMCO4 TPMT EPHB2

Column: pone.0138726.s006.xlsx-Immune_molecular_modules-IL17RA_mod
Genes (98): CRISPLD2 LIN7A GIT2 PTPRJ ASAP1 MTMR3 STAT3 ALOX5 CAP1 MEGF9 ZBTB7B APOBR OSBPL11 WDFY3 RBM47 IQGAP1 NPL RASGRP4 PRKCD RCOR1 LILRB3 UBAP1 TLR8 SIRPA CSF3R LCP1 DOK3 ZNF516 ANPEP PJA2 ZFAND3 PLXNC1 TLN1 RALGAPA2 PTAFR ARHGAP30 USP32 UBXN2B IFNAR2 ALPK1 ACTN1 WWP2 ARHGAP26 MYO1F LPCAT2 ACTR3 SVIL NBR1 FCGR2A PHF21A SLC6A6 PICALM KIF13A CHST15 ATF6 SH3KBP1 ANTXR2 ECE1 AGO4 BCL6 CSF2RA RASSF2 ITGAX EIF4E3 SP1 SLCO3A1 MCU RBPJ RAB7A C1RL PRKAR1A DYSF SLC25A44 NLRP12 FBXL5 MARK2 NUMB NRDC IL17RA IGSF6 PAK2 APBB1IP VAV1 TLR4 LSP1 NFAM1 CREB5 RAB31 NCF2 GMIP SNX27 PFKFB4 SBNO2 RTN3 ARID3A VPS8 FMNL1 ACAP2

Column: pone.0138726.s006.xlsx-Immune_molecular_modules-IL18R1_mod
Genes (99): FBXO30 PRKAA1 SSH1 ERI1 CYP19A1 IL18R1 KIF3C PPM1M DSC2 FBN1 SULT1B1 NSUN7 DAAM2 MCTP2 BMX TDRD9 FHIP1B APCDD1 ATP6V1C1 PCYT1A ITGAM DACH1 KCNMA1 KCNE1 CST7 RPS6KA3 ZKSCAN7 CDKN2C NEDD4 KCNH7 SPATC1 VWA5A CD300LD ATP11B CARD6 DPY19L3 OPLAH PGM2 CD177 EMC2 CD163L1 PECR APMAP EXOC6 KLHL2 PCOLCE2 ENTPD7 SHOC1 ELMO2 ANKRD34B CR1 RNF146 FAM217B MACIR HPGD VNN1 TPST2 GOLGA1 SLC51A MGAM GRB10 GALNT14 ARB2A MAPK14 AGFG1 SLCO4C1 EMB ASPH LTBP2 GYG1 CAPN13 PFKFB2 FKBP5 ITGA7 DDIAS SYCP2 IL18RAP GADD45A IRAK4 GCLM TLR5 ARG1 OLAH MAN1A1 FBXW2 ANKS1A ALPL NECAB1 TRIM9 STOM TAS2R40 ATP9A CAB39 TGFBR1 GABRR2 PLB1 CYYR1 NLRC4 UBE2H

Column: pone.0138726.s006.xlsx-Immune_molecular_modules-IL18RAP_mod
Genes (100): CLSTN3 SIPA1 ATG4D PHTF1 LGALS9C GNG2 TGFBR1 CTBP2 TTLL3 IL18RAP RINL PXN ATP9A TGFA COPG1 APMAP CD59 FHIP1B ERI1 GAB3 RGS3 SYTL3 RAB14 CRADD ATP2B4 LPCAT1 EFHD2 AKNA CRNKL1 LIMK1 MAPK14 RAB27A LTBP2 ZNF282 ALPL ST3GAL4 AREL1 STAU2 STOM LRG1 GATAD2A ADGRG3 MKNK1 STK10 PGM1 GALNT3 GALNT14 LTB4R C1R RIPK3 ATP8B4 TBKBP1 ATP11B ARFGAP3 PLIN5 SLCO4C1 FURIN USB1 RNF10 GNAL EHD1 TPST2 FLOT2 WDR45 GPR141 ITGAM PIP4K2C VPS9D1 PLIN4 KIFC3 IRAK4 CD2BP2 SLC51A BMAL1 NBEAL2 CYSTM1 ANXA3 POC1B CST7 PCYT1A SSH1 NME8 TOR1AIP2 DYSF PEAK3 ELMO2 KIF3C KREMEN1 IL18R1 RIN3 PGS1 GCLM UBE2H JAK1 RGL4 MAN1A1 MCTP2 PPM1M DHRS13 RAP1GAP2

Column: pone.0138726.s006.xlsx-Immune_molecular_modules-IL1R1_mod
Genes (100): ACOX1 RAPGEFL1 UBXN2B SOS2 RALB TLR8 GMIP PHC2 SIPA1L2 RNF149 ATF6 CCPG1 NRDC BASP1 AQP9 FNIP1 IQGAP1 PRKAR1A GARIN1A SLCO3A1 ACSL1 GLT1D1 USP32 C1RL PJA2 ST3GAL2 HAPSTR1 ACTN1 BCL6 DYSF SH3GLB1 MBOAT2 SLC25A37 ALPK1 CAP1 PLIN4 PLXNC1 IL17RA LIN7A SLC25A44 PTPRJ SBNO2 PHF21A FCGR2A CAB39 WDFY3 IL1R1 TECPR2 STAT3 SVIL TLR1 ECE1 MAPK3 LIMK2 RASGRP4 B4GALT5 VASP STAT5B NIBAN1 UBAP1 SORL1 MGAM NUMB THOC5 GIT2 LRP10 LMTK1 LILRB3 ITGAX PADI2 CNN2 CSF3R SLC6A6 LRRC4 DENND3 RALGAPA2 USB1 VAV1 PPP4R2 DGAT2 XPO6 VPS8 MCU SLC9A8 LPCAT2 VNN2 PICALM SRPK1 RAB7A ARHGAP26 MTMR3 CREB5 PPP1R3B SSH2 TGFA APBB1IP ZNF319 DOK3 FAM53C HSDL2

Column: pone.0138726.s006.xlsx-Immune_molecular_modules-IL1R2_mod
Genes (95): ZDHHC19 HP GGT1 ITPKC MLLT1 FCGR1A KCNG2 CEACAM4 SPATC1 TDRD9 SIGLEC10 BATF TSPO PLB1 IGFLR1 B3GNT8 NAIP CD82 FFAR3 S100A12 LAIR1 CYP19A1 FAM20A CYSTM1 EXOSC4 MCEMP1 UPB1 KLF14 PLIN5 MOSPD3 HPGD MMP9 PPM1M KCNH7 OSCAR ITGA7 LTB4R KCNE1 ARG1 ATP6V1C1 TPK1 LCN2 PCOLCE2 S100A9 HK3 POR STXBP2 MROH6 CD177 GPR84 LILRA5 RETN ROM1 UBE2H RNF146 ST6GALNAC3 COL17A1 SERPINB1 FCER1G IL1R2 RGL4 P4HA2 GRB10 LRG1 OPLAH RNF10 ECHDC3 S100A8 OLAH CLEC4D FKBP5 COQ8B SLC51A PCSK9 PFKFB2 KCNMA1 HSD3B7 CAPN13 NTSR1 GRINA PGD CD59 VNN1 AP3B2 NLRC4 CYYR1 GYG1 CD163L1 SEMA6B ANKS1A RABAC1 BLOC1S1 DAAM2 GALNT14 ALPL

Column: pone.0138726.s006.xlsx-Immune_molecular_modules-IL21R_mod
Genes (98): ZNF529 ZNF875 PDCD11 DCAF1 SLC25A38 GCN1 COQ10A INTS2 ITPR3 ZNF525 CDC23 AGL AARS2 SART3 LNX2 RAB11FIP3 TRUB1 ZNF549 UBTF TEX10 ALDH18A1 KRI1 OXCT1 ZNF275 ATAD1 PPAT AIRIM DMWD ABCD4 ZNF567 SPOUT1 CCDC120 ANAPC1 ASB1 IARS1 HLTF RCN2 SLC41A1 LRBA ZNF510 RTTN POMGNT1 UTP20 TMEM263 USP11 RPAP1 CDC42BPG DMAP1 SIDT1 CASD1 URB2 IKZF3 SLC12A2 LBH DZIP3 SLAMF6 CLEC2D FBXW4 UTP25 NEIL2 ZNF777 DMPK CARD11 IL21R GPATCH4 NVL CEP250 PRPS1 PATZ1 PJA1 KLC2 LRRC14 PPP3CC SEMA4F RBL1 ZNF76 FBXO21 SMARCD1 MDC1 KDM8 P2RY8 PWP2 PPP1R13B GDF11 NOP56 ZNF544 FBXO31 THOP1 PRRC2B MAGED1 RAD18 GPAM TM7SF2 ZNF568 TSLIG3A ZNF527 URB1 BIN1

Column: pone.0138726.s006.xlsx-Immune_molecular_modules-IL2RA_mod
Genes (94): BAG3 FHIT THEM4 CEP170B PI16 TBC1D4 HKDC1 REXO2 SLC22A23 SLAMF1 TRIM46 AGMAT BCL2 PPP1R3F FOXP3 VSIG1 GPA33 KANK1 AP3M2 KLHL36 PGM2L1 HLF MDFIC TRAT1 MORC4 ICOS CFAP36 CD40LG IL2RA AXIN2 SESN3 TSHZ2 GRPEL2 RTKN2 IL11RA SEMA3G LINS1 FAAH2 RNF214 TCEA3 PKIA FBXL16 TJP3 KLHL29 ST6GALNAC1 ANO9 ANK3 WNT7A CD28 ALS2CL MCOLN3 POU6F1 ST8SIA1 PTPN13 ADTRP MAST4 SUSD4 SPIN3 TESPA1 AQP3 ISM1 NEFL DACT1 HAPLN3 PLD6 NBPF15 GALT TSPAN18 ATP8B2 MFHAS1 NFRKB SARDH FBLN7 MAL FBXL8 FHL1 SGPP2 CACNA1I LRIG1 PLCL1 KCNH2 DGKA RNF207 ETS1 RGMB PDE4DIP RCAN3 TTC39C GPHN CCR4 CTLA4 NOS3 CNTNAP1 INPP4B

Column: pone.0138726.s006.xlsx-Immune_molecular_modules-IL2RB_mod
Genes (98): COLQ ABCB1 LLGL2 TOGARAM2 SSX2IP CAPN15 PCDH1 B4GALT6 ST8SIA6 AKAP5 YPEL1 RUNX3 IL12RB2 ERBB2 SH2D2A ENPP5 TFDP2 TIE1 AJM1 ADAMTS10 GFOD1 CLIC3 SH2D1B GZMB OSBPL5 TOX TSPOAP1 KCTD10 TTC38 KLRC1 NPC1 ADAMTS1 FEZ1 CRIM1 CHST2 NCR1 NCAM1 S1PR5 CD160 PRSS23 AUTS2 ELOVL6 DTHD1 MMP23B CHST12 MIB2 SLFN13 KLRD1 MYBL1 PTGDR ARVCF YES1 ADGRG5 PYHIN1 AKR1C3 SPON2 TBC1D31 MATK ADGRB2 MVD TBX21 RMDN3 PHLDB2 NMUR1 CD247 CDHR1 GNLY PDGFD NCALD FAT4 VANGL1 LDB2 LIM2 LRRC43 RTKN C1orf21 NUDT11 ADGRG1 DLG5 KLRF1 TRPV3 CEP78 ABHD17A ERMP1 MLC1 PAFAH2 SGSM1 ARK2C B3GNT7 IL2RB BNC2 PRF1 POFUT4 RHOBTB3 GK5 GNPTAB AXIN1 RASSF1

Column: pone.0138726.s006.xlsx-Immune_molecular_modules-IL2RG_mod
Genes (97): ZNF222 MAX GTF2E1 CCM2 HTRA2 CD300A RINL OTUD5 CXCR1 UBOX5 HMOX2 TUBA4A C11orf68 MAT2B PRCC GPR68 DEF6 TPRG1L CDC42SE1 STK10 RIPK1 DUSP11 GATAD2A C1R IFITM1 ARHGAP15 PPP2R5C FGD3 CPNE1 NARF ATG13 RAB37 HIRA RAMAC LITAF CSTF1 CCDC97 ZSCAN32 KCTD2 VCF1 UBLCP1 RAB22A TSC22D4 RNF4 VRK3 RNF34 SNRNP35 CLEC2B HLA-E THAP1 PRUNE1 FXR2 R3HDM4 IL2RG RNF167 SIPA1 RBM10 RAC2 CLP1 ZNF574 GTF2B NAIF1 IFITM2 ST3GAL4 HSPA1L SAFB RBBP5 PKNOX1 UBE2C MBP DAXX C21orf91 STARD3 ARHGAP9 GSKIP SCN1B BTBD10 TBPL1 RGS3 CRADD ASB8 TBKBP1 PRAF2 CEACAM3 ZFAND2B TBCC TZMP1 PIP4K2C HARS2 GSDMD CD2BP2 STK17A CASP3 ZNF18 NHERF1 AGAP2 TMEM222

Column: pone.0138726.s006.xlsx-Immune_molecular_modules-IL3RA_mod
Genes (98): CD180 CKS2 SNX5 C11orf24 ATG4C GATA2 CLC CIAO2B SNRNP25 SCAMP5 RNASEH2A INTS9 FUOM EIF2B2 APEX2 FANCL HLA-DRB1 SNRPG SLC25A19 TMEM141 MRPL15 DBI PEX10 NSDHL XRCC3 POLR3K ZCCHC10 ELP5 GATB MPG CNDP2 NUDT1 PCGF1 CCDC12 FAM110A LILRA4 COA3 CTNS CKS1B COQ9 ISOC2 DNAJC17 TMT1A SLC50A1 TMEM39B TXNDC15 NT5C TP53 MRPS18B PLA2G4C IL3RA RHEX AP4M1 FCER1A NLK FUNDC2 PARVB ABHD6 CCDC77 NUBP1 PDHB MLYCD RBX1 SMG9 EIF4E RAB12 MRPL52 SEH1L SMPD2 RBM4B PWWP2B SLC45A3 RTCB C22orf39 CACNG6 TMX2 BANF1 GATD3 CHST14 UTP11 PSMC4 BABAM1 OGG1 THOC6 ALDH16A1 SMIM7 LFNG TSPAN31 PLD4 NDUFAF3 MRPS18A ABHD10 MRM2 WDR77 PHETA1 LRRC27 RNF14 ELAVL1

Column: pone.0138726.s006.xlsx-Immune_molecular_modules-IL4R_mod
Genes (97): SLC2A5 TMEM260 CHD7 CD37 ZHX2 WDFY4 KCNH8 FCRL1 TIFA ZCCHC7 ORAI2 CD200 CAMK1D LAMC1 KLHL14 IL4R LINGO3 GNG7 PXK TAPT1 DTX4 DEF8 BMP2K FCHSD2 CLASRP FBXW11 MTMR1 TCTN1 PLEKHF2 MTMR4 FAM177B CDK14 POLD4 PRKCB TIGD7 ARHGAP24 KCNG1 PIP5K1B PLEKHA2 MBD4 NGLY1 TMED8 SLC9A7 HHEX SNX22 MOB3B MICAL1 IQCN AFF3 RALGPS2 EFCAB12 VCPKMT RUBCNL ABCB4 STX7 CDCA7L CFAP184 FCER2 ZNF608 PLCG2 TLR10 CD22 CLCN4 LARGE1 ENAH ZNF254 PIP4P1 POLM TMEM185B APBB2 GUCD1 NCOA3 HVCN1 ACBD3 TP53INP1 DHTKD1 ZNF844 GPR160 ITSN2 CNTNAP2 MFN1 CLEC17A RIPOR1 CNR1 PLEKHG1 PLPP5 BCL7A AMPD3 ADAM28 DBNL ATP2A3 SEMA4B ADAM19 LIG4 TSPAN13 EIF1B DOP1B

Column: pone.0138726.s006.xlsx-Immune_molecular_modules-IL6R_mod
Genes (99): SLC25A44 DHX34 ZNF213 TBL1X PPP1R18 RGS14 DGCR2 RASGRP4 UPF1 PTAFR CRK SORL1 IL6R ANTXR2 IFNAR1 ZFAND3 TECPR2 MBOAT7 JAML PACSIN2 XRCC5 MEGF9 TMEM43 IFNAR2 NBR1 RAB7A RASSF2 MTMR3 SERINC3 PFKFB4 STK40 ABTB1 MYO1F TNFRSF1A XPO6 CTDSP2 STAT3 LRP10 MINDY1 PAK2 STX3 ARAP1 EEPD1 MARK2 IGSF6 GMIP C3orf62 PLXNC1 SNX27 LRRC25 CANT1 NDEL1 C5AR2 SLCO3A1 IP6K1 HSDL2 IRAG1 ARHGAP30 ARAP3 NCF2 NUP50 SVIL ZDHHC18 DENND5A ACOX1 REPS2 PINK1 ZNF746 CAP1 SLC19A1 ATP6V1A SLC6A6 CHST15 RASSF3 NCOA4 IL17RA PIP4P2 LBR DCP2 RBM47 WWP2 PTPRJ ATG16L2 NUMB HAL LAMP2 ACTN1 RAB3D RCOR1 F11R RAB11FIP1 RTN3 UBXN2B RRAGD NLRP12 LASP1 GLT1D1 NFAM1 PICALM

Column: pone.0138726.s006.xlsx-Immune_molecular_modules-IL7R_mod
Genes (87): PPP1R3F EEIG1 HID1 FLT3LG SPOCK2 PBX4 ITK LINS1 ABCD2 CFAP36 CD28 SLC22A17 TTC39C ATP8B2 HAPLN3 HKDC1 CCDC85C DGKA PLEKHB1 IL7R ENO2 AQP3 NDRG2 NIPAL3 RHPN1 ATG9B NAP1L3 TMEM116 CD5 TCF7 THEM4 TLE2 CD3E TSPAN18 DPP4 BCL11B DOCK9 LDHB TCEA3 TRAT1 IFT38 RASGRF2 LEF1 TJP3 CDC50B INPP4B STMN3 FAM241B MLLT3 TESPA1 VSIG1 RETREG1 LRATD2 ACSL6 GOLGA7B CAMK4 TRABD2A MAN1C1 ICOS LRIG1 SNPH HABP4 TBC1D4 AMIGO1 ADAMTSL5 SIRPG RNF157 CD6 HPCAL4 GCNT4 TRIM46 APBB1 MID2 LMTK3 UBASH3A NOS3 PLCG1 RCAN3 TC2N TNFRSF25 BICDL1 CDC14A IL11RA MAL FBXL16 CDR2 EPHX2

Column: pone.0138726.s006.xlsx-Immune_molecular_modules-IL9R_mod
Genes (90): HS3ST1 QSOX2 COL19A1 E2F5 FCRLA KCNG1 PNPLA7 FADS3 NIBAN3 TCF4 ZCCHC7 PAX5 KCNH8 LCN10 DENND5B BCL7A RALGPS2 AHNAK2 CXCR5 BACH2 PTPRK TOP6BL MAP3K9 KLHL14 MTCL1 MGAT5 MYO1B LARGE2 SWAP70 SCN3A LAMC1 FCRL2 SMC6 CD200 ADAM28 CD22 PAWR IL9R GGA2 RABEP1 RASGRP3 TSPAN13 CR2 SLC2A5 CD72 KHDRBS2 PIK3C2B TCL1A LAMA5 TPD52 ABCB4 PKIG CDCA7L BEND4 SIPA1L3 BCL11A STRBP IFNLR1 ITPR1 ENAH FCRL1 SEL1L3 CNR2 FANCD2 GNG7 PMEPA1 FCER2 CLEC17A COBLL1 PCDH9 PLPP5 RAB30 L1CAM BLNK LARGE1 KCNIP2 SNX22 DPF3 BEND5 TCTN1 HLA-DOA BTLA NEK8 PLEKHG1 SLC9A7 SAV1 ZDHHC23 BANK1 AFF3 CD19

Column: pone.0138726.s006.xlsx-Immune_molecular_modules-INSR_mod
Genes (99): AIFM3 ARHGEF10L PLXNB2 CD86 TTYH3 ERMAP SLC37A2 MAFG CYBB CD33 KCTD15 PHAF1 CPM FUT4 NLRP3 NAGA MITF PLBD2 DLG4 HNMT CD68 DAGLA IL17RC TNFSF13 SERPINB8 CYFIP1 SGK3 LDLRAD3 TGFBI TDRD6 SNX30 UBXN11 RAB34 ADAP2 FXYD6 RUSC2 MAN2B1 ZC3H12C ZFHX3 MPEG1 CPVL DUSP3 CSF1R ARHGAP31 PEA15 CREG1 TMTC2 CD1D FGD6 LRP1 SLC44A1 SRD5A1 ADA2 SLC36A4 VENTX SLC43A3 APP OAF CD36 MTMR11 VCAN IQSEC2 PNKD CTIF CNTLN CPED1 MRAS SLC7A7 INSR ALDH2 CCDC149 MS4A6A CRTAP CPNE8 CARD9 NIPSNAP2 SLC2A9 PLA2G7 AP1S2 ADAM15 TMEM170B ITSN1 CTSB FCN1 NID1 MAP2K1 EPB41L3 MS4A7 CLCN5 ZNF385A ALDH1A1 RPS6KA4 NHSL3 FUCA2 UGGT2 CCDC88A RNF217 ZNF697 TPP1

Column: pone.0138726.s006.xlsx-Immune_molecular_modules-ITGA1_mod
Genes (99): ZFYVE16 CYP4F3 PIP4P2 ZBTB34 NBR1 KCNJ15 HYCC2 SLMAP CARS1 USP32 DENND5A BOD1L1 VNN2 STXBP5 PHF20L1 SLC6A6 DBN1 KIAA0232 QPCT PJA2 CEP63 CDS2 CHIC2 CREB5 CEP19 NABP1 RALGAPA2 TAB2 CELF2 MTMR3 FBXL5 ACOX1 B4GALT5 NUMB WDR26 LIN7A BEND7 STEAP4 ITGA1 TRPM6 ACTN1 SBF2 FYB1 MME FBXO38 NEK7 TECPR2 GPR27 E2F3 CMTM1 ZNF281 WDFY3 SEMA4D RAF1 MANSC1 ERGIC2 REPS2 BLTP3B UBR2 HIP1 PPP1R3B KIAA0825 CLEC4E CXCR2 SLC26A8 KCNJ2 RASSF3 NHSL2 LYVE1 LRRK2 TLR4 SVIL APAF1 CAMK2G STAT3 IRAG1 PCNX1 FBXL13 RNF24 PLXNC1 PRRG4 VPS8 MEGF9 SLC25A44 STAT5B EIF4E3 CFLAR RGS18 UBXN2B SORL1 FCHO2 TLR6 SYNJ1 FRY STXBP3 PIK3CD ATXN1 SLC40A1 FHIP2A

Column: pone.0138726.s006.xlsx-Immune_molecular_modules-ITGA2B_mod
Genes (99): TPM1 ESAM XK PBX1 PEAR1 CLDN5 SHARPIN CMTM5 GYPC SPOCD1 MPIG6B MFSD2B TMCC2 LTBP1 PPBP UBA52 ELOVL7 EGFL7 GATA1 TAL1 TTC7B HBB TESC HEMGN ENKUR NPRL3 FKBP8 PCSK6 KLF1 AKAP19 PGRMC1 TSPAN9 MIMS2 HAGH PTCRA HBA2 CTDSPL TMEM158 TMEM40 PRKAR2B CTU1 GUCY1B1 FSTL1 BEND2 MYL4 CXCL5 MYL9 ZBTB45 HBQ1 SMOX SH3BGRL2 TMEM102 ITGB3 GUK1 GMPR ALAS2 GNAZ MLYCD TREML1 MFAP3L RUNDC3A GFUS ACRBP NT5M VWCE ABLIM3 CLU ZSWIM3 GNG11 HMGCL DMTN PDZK1IP1 UBL4A SMIM24 PTGS1 FAXDC2 CA1 NRGN AHSP CAVIN2 ITGB5 PROS1 SPARC PF4 TUBB1 UBXN6 MYLK SLC38A5 HBM HBA1 OSBP2 SMIM5 SLC25A39 GFI1B PF4V1 CTTN GP9 ITGA2B AQP10

Column: pone.0138726.s006.xlsx-Immune_molecular_modules-ITGA3_mod
Genes (92): ARHGAP5 MTO1 ITGA3 PLXNA1 CBX5 MAP4K1 DCUN1D4 BCL2 SLC37A4 SNTA1 NBPF15 ATF7IP2 PEBP1 SLC9B2 NIPA1 AMIGO2 LYRM7 GCSAM TCTN2 ATIC DIP2C SGPP2 PPP1R3E LRRC14 ABLIM1 EML5 WDR59 CLYBL TTC12 LIG1 AKAP1 SMYD5 SLAMF1 ZNF287 ZNF248 TTC27 POU6F1 AGMAT RGMB SFMBT1 SLC25A23 PLXNA3 ZFP62 KICS2 MTRFR KLHL36 IFT80 TMEM63A OXCT1 EML4 CFAP97 KCNA3 METTL16 CASK PDE4DIP NIPAL3 WDR6 MYO1D ZC4H2 CAD ARL10 MPI SLC29A2 ACACB CNST GCFC2 SH2D3A ANO9 CARMIL2 ANKS6 ASXL1 PCNX2 SLAIN1 ACBD4 PATJ ZNF33B MTERF4 NR3C2 PKIA BRD3OS USP13 ALDH18A1 STAMBPL1 ZNF382 SLC7A1 HOOK1 KIF5C SFXN2 SVIP SRSF8 CEP68 KLC2

Column: pone.0138726.s006.xlsx-Immune_molecular_modules-ITGA4_mod
Genes (99): MTDH ARL5A PANK3 POGK CCNJ THTPA ECPAS EMC1 SPNS1 SEC63 PROSER1 C2orf69 HNRNPA3 HIC2 NRAS ATP2A2 NOMO2 TMX3 TBC1D9B CCDC134 TCOF1 TCF12 SYNCRIP ZNF562 HMGXB4 PBRM1 OTUD4 AHNAK PAXBP1 BLTP3A HUS1 DHX15 SYNE3 CUL5 IBTK ABL1 AQR UFM1 ABCB10 KTN1 OPA1 MROH1 PTBP1 MAN2A1 TAF1B TTBK2 SRP72 PHACTR4 WBP11 TRAM1 SLC30A9 PIGA DHX29 TGFBRAP1 SIK2 ZNF25 WASL ATP2C1 PABPC4 EIF2AK4 LARP1 IDH3A ATXN2L PIEZO1 HIVEP3 TRIM44 NNT CAPN2 EIF3A SFPQ DNM1L HCFC1 MAP4K3 DOCK7 PDP1 NEU3 ARFGEF2 NBEAL1 ZPR1 UBE3C MBTPS1 DDX18 AHCYL2 C2CD2 SOCS7 ITGA4 CAMSAP1 ZMYM4 SMC5 PDHX THOC2 UBE3A DNAJC21 SFT2D2 HSPA9 MLLT10 SLC35A3 R3HDM1 ERC1

Column: pone.0138726.s006.xlsx-Immune_molecular_modules-ITGA5_mod
Genes (99): RASSF2 PPM1F RAB3D SCYL1 INKA2 ITGA5 WBP1L MINDY1 CAMK2G ABHD4 TST NBR1 CPD SNX27 UNC13D PLEKHM1 TOP3A FRMD8 NPL AKT1 WIPI2 GDE1 C3orf62 TMEM43 TMBIM6 ARAP1 SLCO3A1 SLC19A1 SLC43A2 EEPD1 RAB35 AREL1 PINK1 ZFAND3 MYO1F E2F3 ATG16L2 USP4 HAL FRAT1 CHST11 ZNF213 ATOSB ZNF746 TRPC4AP HMGCR LILRA2 IFNAR2 WAS CHPF2 PREX1 NLRP12 MAST3 NFAM1 RAB7A LRRC25 ABTB1 CAP1 YIPF3 BIN2 C5AR2 TM6SF1 CTDSP2 ULK1 EXTL3 NDEL1 SSH3 RAB11FIP1 AGO4 MARK2 NCF2 MSN UBE4B WWP2 WDR1 JAML FMNL1 CHST15 RASGRP4 F11R SERINC3 NCOA4 ARPC2 TBL1X LASP1 ATP6V1A UPF1 TYK2 CPQ PTAFR TANGO2 ARHGAP30 ANKRD13D PISD MAP7D1 ARAP3 SH3KBP1 IL6R ATP6V1B2

Column: pone.0138726.s006.xlsx-Immune_molecular_modules-ITGA6_mod
Genes (94): CDR2 EEIG1 ITGA6 LINS1 KLHL3 DNAJA4 OXNAD1 TRAF1 PPP1R3F THEM4 SNPH PRKCA RETREG1 CD28 RNF157 RASGRF2 DPP4 PLEKHG4 IL6ST PBX4 TCF7 KIF2A CDC14A EDAR CHD3 AMIGO1 BCL11B CD6 TMEM25 CDC50B WWP1 PIK3IP1 DGKA ITK SLC22A17 LEF1 OBSCN TC2N SATB1 INPP4B DOCK9 SLC7A6 RAB15 HID1 HAPLN3 CCDC66 TLE2 ABCD2 MLLT3 NDRG2 APBB1 RTL10 NIPAL3 NOS3 ATP8B2 LMTK3 ETS1 SFXN1 RCAN3 NAP1L3 TRABD2A ZNF862 GPRASP1 TNFRSF25 TBC1D4 MFGE8 IL11RA DCHS1 LRATD2 ENOSF1 ADAMTSL5 TESPA1 ABLIM1 TCEA3 SYDE2 ACSL6 CACNA1H GP5 NMT2 PLCG1 LTBP3 UBASH3A RASGRP1 IL7R CCDC85C MGAT4A RHPN1 TRAT1 GCNT4 NLGN2 GALNT12 SYNGAP1 CAMK4 EPHX2

Column: pone.0138726.s006.xlsx-Immune_molecular_modules-ITGAD_mod
Genes (96): SLCO4C1 CHRNE KLRC3 NHERF1 SPRTN AKAP5 FAM177A1 MS4A2 SGSM1 KIT SYNE1 NTRK1 PPP2R5C RAP1GAP2 HEATR9 SOX13 ATG4D SAR1A YES1 SLC10A3 KLRC4 NMUR1 MSL2 SACM1L ATG9A BMAL1 GAB3 RGS3 ZC3H18 GATAD2A AKNA TANC2 RO60 TRPV3 NCR1 RGS9 GNG2 PRPF38A ABCA2 LPCAT1 CLSTN3 EFHC2 ADGRG1 CASP3 KBTBD2 JAK1 ATP2B4 SYTL3 MXRA7 KLRC2 APMAP YAF2 C1orf21 RASGEF1A DYRK1B CDHR1 TGFBR3 AXIN1 SH2D1B TTLL3 RAB37 STAU2 SH2D2A ISG20L2 LTBP2 ZNF808 CRNKL1 PIP4K2C TPST2 ALS2 ITGAD PAFAH2 SEC24C B3GAT1 SIRT2 PCNX3 TTC38 ASB6 KIR2DL1 FASLG SIPA1 TGFBR1 RNF166 GNAL MIB2 ITGAL ZBTB49 SLC20A1 SYNE2 GPR153 SNTB2 LIM2 CLASP1 LGALS9C ZNF276 KIF21B

Column: pone.0138726.s006.xlsx-Immune_molecular_modules-ITGAE_mod
Genes (100): SLC25A1 STOML2 COMMD3 MIOS GHDC YIF1A COX4I1 TMEM256 HIKESHI VMA22 COPRS SMARCB1 PIGP RPS24 SLC25A19 A1BG RPL8 RPL15 DRAM2 ECI1 GLO1 PLEKHJ1 ELP5 RPL29 ADCK5 PTPMT1 RPL7A MRPL40 USE1 LSM2 NACA RPS13 MRPL11 NT5C LSM7 SHMT2 PPIA HAUS1 HINT2 TBCA SYPL1 HRAS MRPL52 RPL26 SLC50A1 SMDT1 PHB2 MRPL54 RPL23 METTL25B ATPAF2 NOPCHAP1 ITPA ZSWIM7 MRPS21 PSMG3 SNRPB C16orf86 ATP5PO PIH1D1 SLC39A3 ITGAE NUDT1 SNRPE TCEA2 RPL37A ADK GSTZ1 ATP5MC1 ZDHHC4 MCRIP2 COX16 ATG4C CCS RPS11 ZNF581 TAF6L RPL22L1 KRT10 RTN4IP1 CCNQ CCNB1IP1 LHPP PTRHD1 CHCHD10 CD52 ERGIC3 ANAPC16 PPP1R14B S100A13 HSCB TOR3A SNRNP25 UQCRH CAMTA1 THOC6 SELENOH SNX5 CLMB HLA-DPB1

Column: pone.0138726.s006.xlsx-Immune_molecular_modules-ITGAL_mod
Genes (99): NMUR1 SUN2 PODN PRF1 PPP2R2B SOX13 ABHD17A RAP1GAP2 LLGL2 ATP2B4 MMP23B ENC1 PYHIN1 JAKMIP2 ST8SIA6 HEG1 GNGT2 SH2D2A ACBD5 RGS9 GNPTAB PRSS23 PIP4K2A DTHD1 MIB2 ABCA2 LRRC8A SLAMF7 NCAM1 IL2RB TPST2 SBK1 RUNX3 PTGDR GNG2 CEP78 NCALD GK5 VANGL1 HELZ DLG5 GAB3 SNTB2 ADCY7 ITGAL SPN NPC1 TBX21 SGSM1 B4GALT6 HEATR9 IL12RB1 PRR5L ASB6 SIRT2 SSBP3 SYT11 INPP4A CLSTN3 RASSF1 VPS16 FCRL6 ENPP5 KLRD1 PCNX3 PDZD4 PDGFD AXIN1 TTC38 SLC20A1 SYNE1 ADGRG1 SAMD3 MATK OSBPL5 ELOVL6 DGKZ TRIM11 CD244 SYTL2 AJM1 C1orf21 F2R CMKLR1 TOGARAM2 KCNAB2 VPS26B NCR1 PPM1L PAFAH2 MYBL1 TSPOAP1 C11orf21 SLC4A4 POFUT4 FLNA TGFBR3 SEC24C LPCAT1
